Paper: PMC9630826
Source: Rummagene, which extracts columns of genes from supplementary tables. Genes are given as human symbols even where the study used another organism, and not in the table's order.

Column: mct-21-0962_supplemental_table_6_suppst6.xlsx-Sheet1-Gene_Symbol
Caption: Click here for additional data file
Genes (485): SLC6A4, WDR81, TP63, SERPINF1, SCYL2, MBIP, OPN1LW, P2RY1, DLG2, MYH3, PHF21A, LGALS12, IL19, ACVR2A, GARS1, TAC1, RNF17, AQP9, ERLIN1, PER1, CHEK2, SERTAD4, ITGA11, PALS2, GPR85, P2RY13, FABP4, FST, CITED4, APC, PRLR, SIK3, TUBB6, NADK, ATP13A4, AAR2, CASQ1, KRT23, PIK3R1, TFDP2, ARF6, PPM1B, MOSPD2, BNC2, ELMO3, ADGRG3, SIAH3, ERF, ITGA5, DDR2, NFKBIZ, NDRG1, ASAH2, ZNF217, PLA2G4A, RASAL2, ZFP36L1, PCDH8, ARHGEF38, RBPMS, MTF2, TSPAN5, ASCL2, IDH1, CHRM1, AFF3, TRIB1, BAHD1, SPIB, RHOB, SPRY4, CDC42EP3, CEP120, CACNB2, STK39, SKIDA1, TGIF1, PPP1R3D, PKNOX2, PRR14L, STEAP4, SMAD6, MAP4K4, RCOR1, RORA, ASGR1, TSHZ2, GABRA3, POLG, DENND2D, ALDOA, SPAG9, PLPP5, DMD, HEXIM2, CLIP1, LEMD2, SLC12A1, NFE2L2, ANGPT1, CHAC1, LUZP1, STC2, BDNF, SYNJ1, STAT3, CLDN10, SARS1, CSNK1E, RAB2A, SRPK1, BCL6, CAPN6, RAD23B, CITED1, EIF4A2, METTL9, PDE3B, IRF5, SMARCAD1, SP8, IL27, FOXP3, RUVBL2, TNFSF14, WNT10B, ATAD2, MIDEAS, THRA, TBC1D10B, ZBTB20, TMPRSS4, ARID1B, IL1RAPL2, COL4A4, LYPD1, FOXN3, MARCKS, SLC25A35, SOBP, CCND2, PDCL, COL4A3, DYRK1A, H2AJ, SLC38A12, OTOP3, NRP2, NFKBIA, MYBPC1, ZIC4, SFTPD, GLP2R, USP9X, CTDSPL2, GPR3, FAM91A1, YRDC, GLIPR2, PRR15, TCF12, ZFYVE9, C1orf122, TNNC2, DUSP1, CCNL1, MREG, DDIT3, SMAD1, ESR1, NFATC4, NFIL3, MAP2K3, ITK, MTF1, ETV6, HOXC13, IL1B, STMN1, G0S2, DBH, PRDX4, CFL2, STC1, PANK3, NREP, ECHDC2, PDAP1, STRN, HAVCR1, YIPF7, H2AZ1, PRDM16, NHLH1, ETF1, VIT, ACLY, MYRFL, TSHZ3, TTC39B, ONECUT2, IL23A, PAFAH2, ZIC1, SMARCA1, COL25A1, ALDH1A2, KLF5, RPS21, H1-2, NCKAP5, CEPT1, MYH7, CDKL5, S1PR5, TOB1, RIN3, ADAMTS5, SEPHS2, ME3, GOT1, SBSN, TGFB3, ACAN, LMO4, JADE2, P2RY4, PDGFRL, SAA1, VCAN, HOXC4, PRG4, ARRDC3, FOXP2, CKAP4, GEN1, MMP27, SMIM29, KPNA3, PAX8, RGN, SMARCA2, CRIM1, KLK9, IMPDH1, NEK6, FMO2, TUBA1A, IL38, EPHB6, RGS3, KCNJ13, PPP1CB, SPTLC2, PHOX2B, COXFA4L2, RGR, PDE1B, ELAVL2, EHF, C1QL1, MAPK14, BMX, ALB, CLN5, CHST9, STEAP2, BDKRB1, PTPN12, BCL11A, CASK, RS1, SIRPA, KCNE3, PHOSPHO1, SLC25A12, LPO, LRFN4, UBQLN1, PRKCG, LRRTM3, GPATCH11, RFX4, NOL4L, PTGR3, SERPINA7, LARP7, PFN2, FHIT, MAP3K3, ERBB4, GRM7, HECTD4, CTNNAL1, UBE2E2, PBDC1, TXLNG, KRT25, FIGN, ABCA6, MYH4, SLC7A11, CSMD3, ARPP21, SBF2, TRMT10A, PTCH1, MITF, CBX4, SARNP, PTGIR, SULF1, NSD3, BNIP3L, MRC2, RAB44, PCDH7, MTSS1, PHLDB1, CACNB1, GDPD5, TMEM255A, LEP, MEOX2, PPM1A, JADE3, MCEMP1, TNFSF13B, CEBPB, KCNH7, VAMP3, RBM39, KCNJ2, CYP24A1, PDGFC, DENND4A, PDGFB, GYG1, HSP90B1, PPL, MYO1C, EDN2, DLX1, BMF, SPRED1, SOX5, SLIT3, EFNA5, PCF11, WNT6, FBXL14, FRMD5, KLHL7, MED12L, SOX10, RRBP1, TBL1Y, TOP1, RAB3IP, FAM217B, ERRFI1, TPM2, SMC6, NAT9, PLCB1, NFKBIE, PCDHGC3, C2CD2, FCER1G, FGB, KDM4A, PLCB2, PIM1, MAP2K6, TAFA1, C3, DCN, TBR1, GSR, PDGFRA, SPRR1B, ZEB2, FAM53C, PLA2G2E, FBXW7, FLVCR2, BUD31, MSH5, ACSL5, LRP1, FLOT2, WNK2, CHD2, ST18, S100A8, ANKRD11, AP1S2, GPX1, SLC19A3, SERPINE1, EPHA7, FAR1, RC3H2, FAP, MPPED2, GYS1, HOXA5, PCTP, UGP2, FGF9, ACE2, SFXN4, PIP5K1A, PDE4D, ACAA2, LCOR, ARNT, FOXP1, CEP41, AKR1D1, MBNL1, CCL3, RCAN1, RARB, MARVELD1, DDX47, FSIP2, ID3, CUEDC1, CIPC, EIF4A1, DCAF6, HOXC10, WNT5A, MCMBP, PITX2, F9, AMTN, TFE3, S100PBP, FGF14, CAVIN2, LONRF3, RPA3, PPARG, KLHL6, H3-3B, C1S, SHKBP1, CSDE1, ADRB2, TNF, SYNCRIP, HNRNPR, STX18, SLC39A13, EP300, FBXW4, DSC1, IGFBP5, S100A9, CP, CNOT1, VPS13C, FGA, AP1G1, MAGED2, CPNE4, NLRP3, IL10, ITPR3, DYRK3, CASS4, PRDX3, REXO2, IP6K2, BAZ1A, TRPM1, B4GALT1, ETV1, CDKN1B, DOCK3, ZBTB18, SOCS2, TBL1X
